Paper: PMC11141884
Source: Rummagene, which extracts columns of genes from supplementary tables. Genes are given as human symbols even where the study used another organism, and not in the table's order.

Column: jciinsight-9-173712-s023.xlsx-Table_S2-Supplemental_Table_2_Representative_biomarkers_for_each_major_cell_linages
Genes (50): ID4 MPZL2 PDLIM1 KRT19 CST6 SDC4 PAX8 TPD52L1 CLDN3 WFDC2 PLPP3 SLC34A2 MGAT4C NTRK2 CLDN4 CD24 SPINT2 TSHR KRT7 MGST1 MET C19orf33 S100A13 MUC15 KRT8 CDH1 CLU MAOA GPRC5A TACSTD2 TMEM98 LMO3 PERP MAL2 GPX3 ATP1B1 DMKN DSP ECRG4 KRT18 EPCAM NPNT C16orf89 CAV2 HOPX AK1 TG CLDN7 S100A1 PDE8B

Column: jciinsight-9-173712-s023.xlsx-Table_S2-Unnamed_1
Genes (50): COL3A1 ACTA2 DCN COL6A3 TPM2 SERPINF1 TWIST1 DDR2 COL5A1 LUM RGS5 SPARC PCOLCE COL1A2 C1S COL12A1 COL6A2 CYGB PDGFRA TPPP3 COL18A1 TNFAIP6 ASPN FAP AEBP1 EDNRA THY1 FSTL1 FBLN1 COL6A1 THBS2 PDGFRB NNMT CD248 BGN MAP1B COX4I2 EMILIN1 FOXS1 COL5A2 TAGLN NR2F2 COXFA4L2 NOTCH3 C1R COL1A1 PXDN PRRX1 PLAC9 RCN3

Column: jciinsight-9-173712-s023.xlsx-Table_S2-Unnamed_2
Genes (49): RASIP1 EFNB2 KDR SOX18 TIE1 DIPK2B PALMD ADGRL4 SHANK3 PLVAP GRB10 PCDH17 ADCY4 EGFL7 CLDN5 RAMP2 NOSTRIN HSPG2 CYYR1 RAMP3 ARHGEF15 KCNN3 PODXL COL15A1 NOTCH4 TMEM88 FLT1 CALCRL CDH5 EMCN MYCT1 VWA1 VWF ROBO4 RAPGEF4 EDNRB APLNR ERG NHERF2 CLEC14A TM4SF18 CD34 ABCG2 FAM167B MMRN2 PTPRB LDB2 TEK AQP1

Column: jciinsight-9-173712-s023.xlsx-Table_S2-Unnamed_3
Genes (48): EVL SRGN BTG1 PLAAT4 ETS1 ITM2A CD27 NKG7 CD2 CD7 GZMM CD3G PIK3IP1 DUSP2 TUBA4A TSC22D3 IL32 IL2RG HCST CLEC2D IL7R CD69 CD247 HLA-E CD96 CCL5 CD8A GZMK NCOR2 LCK ARHGDIB LEPROTL1 GIMAP7 CD52 RGCC CYTIP TNFAIP3 CD3E RAC2 CST7 CXCR4 CORO1A ZFP36L2 STK4 PTPRC GZMA LAT CD3D

Column: jciinsight-9-173712-s023.xlsx-Table_S2-Unnamed_4
Genes (43): FAM177B TNFRSF13C AFF3 HVCN1 CD79B STAG3 MEF2C SPIB PAX5 JCHAIN HLA-DRB5 HLA-DOB VPREB3 CD22 CD19 BCL11A FCRL1 CD83 IRF8 ARHGAP24 PNOC TCL1A MS4A1 POU2AF1 BLK FCRL5 P2RX5 CENPM FCER2 FCRLA NIBAN3 CD79A TLR10 BANK1 CD72 CR2 GNG7 TNFRSF13B RALGPS2 FCRL2 STAP1 EAF2 ADAM28

Column: jciinsight-9-173712-s023.xlsx-Table_S2-Unnamed_5
Genes (50): F13A1 IL1B C1QA VSIG4 CSF2RA C3AR1 OLR1 C1QC FGL2 TLR2 MS4A6A AIF1 FCGR1A LILRB4 MAFB MRC1 SLC11A1 MSR1 TREM2 GPR34 CYBB S100A9 ADAP2 CSTA PILRA CSF1R FCER1G MNDA IGSF6 MS4A7 TYROBP C1QB SLCO2B1 SLC8A1 TNFSF13B LST1 MS4A4A C5AR1 CD163 CD68 FCGR2A CXCL16 CLEC7A LYZ CD86 FCGR3A FPR1 NCF2 SPI1 CD14

Column: jciinsight-9-173712-s023.xlsx-Table_S3-Supplemental_Table_3_Differential_genes_between_ATC-Epi_and_PTC-Epi
Genes (894): ATP6AP2 GPX8 NAP1L1 LAPTM4A IFI27L2 MBIP CXCL5 C4orf46 COL6A2 TSPAN1 SH3BP5 PPP1CA CIRBP GYPC SMC1A PAM TGFB1 BORCS7 COL5A1 PLAC9 CCDC88A NAA10 TPM2 HNRNPAB SMIM14 BEX4 EMP3 TSPAN8 MAPK1 C19orf33 FXYD5 NKAP UNC50 SDC2 LRP1 TUBB4B MPZL2 TSPYL1 CHI3L1 ECM1 MMP14 ENO2 PSMA7 NOP56 PSMB7 NDUFB2 ADAMTS1 CDH1 PDLIM1 MAP1B CD99 AHNAK ATP2B1 FAM133B TM7SF2 RRAGA PSMA5 CHPT1 KPNA2 STK17A DUOXA1 C12orf75 OSMR PTN TRIO RCN3 YPEL3 FAP HMGB3 NUSAP1 CTSH DNTTIP1 PSMB2 NME1 CLINT1 RNF13 CADM1 EREG DKC1 SLC34A2 MEAF6 CLDN7 SLPI ACOT7 PUM3 REXO2 LOX LGALS3 SNX6 UBE2T CAMK2N1 ITM2B LYAR SUPT5H CDC42SE1 OPTN MT1X SCPEP1 LSP1 DTX4 MGAT4C BHLHE41 TPX2 MME SRP72 P4HTM TBCB GNB2 ID1 AK1 ANLN SLC2A3 MACROD2 ZYX LOXL1 NDUFC1 PCYOX1 CDC50B STMN1 PDCD5 MAL2 WDR54 INSR CALU MXRA7 ANGPTL4 NASP RNF144B TNFAIP6 EXOC1 TUBA1A SFRP1 SNX1 CLDN1 USP1 PLAT MRPS34 PFDN4 TMEM50B SCNN1A PSMD8 HSD17B6 S100A10 COL5A2 IL13RA2 LDHA FHL2 CMYA5 SLC38A2 HMGN3 COL3A1 G0S2 PSMB9 KLF2 APCDD1L TIMP2 MTHFD2 CDCP1 EMC10 PAX8 NONO PTPRM MAL CCT6A SNRPB2 UBE2S PPP1R14C TFPI ARMCX2 LCN2 MKI67 BCAM CDK1 SH3BGRL3 LGALS1 AOPEP HMGA1 OTULIN SARAF PNKD TARS1 CXCL3 PRXL2A RBMS1 PAEP SMIM5 F2R COL4A1 PGAM1 METRN PRELID1 COTL1 PPP1R14B HACD3 TMA7 CCND2 GOLGA8B DST DPM3 HDGF MRPS6 CFLAR G6PD ARPC1B GPRC5C DCUN1D5 CKS2 CCT2 HM13 DPP7 CPE COXFA4L2 ARMCX3 DMKN HPRT1 IDH3G CDV3 RAB32 CENPK EDIL3 ATL2 KRT7 HAUS6 ITGA5 TPI1 THG1L RPA3 TSTD1 TMEM238 FOSL1 HMGB2 CAV2 CD55 DCN S100A16 BET1 HOPX INHBB CD24 MMP10 GPX3 NUP107 LIMCH1 DDIT4 ECHDC2 TMBIM4 ADAMTS9 WDR86 IGFBP6 RAB11FIP1 PSIP1 AP1M2 TSHZ2 HMMR COL4A2 LRRC59 ATP13A4 GOLGA8A PSME2 FAM114A1 HPN PRKDC SLC25A29 CKAP4 SYNE2 COXFA4L3 FUCA1 TMEM59 POLE3 SYTL2 TLN1 CMTM6 NR2F2 FOS SRP9 COL6A3 EIF2S2 TCP1 EVA1B COL18A1 ELF3 CREG1 CLK1 SAT1 CDH11 NTRK2 TXNRD1 CAT PCSK1N RANBP1 SSRP1 HNRNPC PRRX1 DIO2 NUDT14 ACTR3 TSHR HMOX1 SPRY1 AP2S1 MRTO4 ADGRF5 SOX4 SERPINA1 LMBRD1 STIP1 RHOB PPIC PROS1 UQCR11 SLC25A5 SLC40A1 THY1 EMD NHERF2 FAM50A CLDN4 KIAA1217 CLSPN HNRNPH1 EIF3B FKBP10 HELLS EPB41L2 CAPZB RAPGEF2 SCX CTSL GLIPR1 CCT5 VCAN YBX3 CENPF CYP1B1 NANS TUBA1B SEC62 DDIT3 MGP ANXA6 BUB3 CPQ TENM1 MED13 TMT1A UBE2C SMIM10 CUTA DUSP6 HSPA1B CKS1B P4HA1 JUNB PDLIM7 FLNA GPRC5A RCN1 OCLN MT-CO1 PFDN2 KIF4A ACTN1 SERBP1 DUSP5 GJA1 SLC17A5 PLAUR ENTPD1 SLC16A3 CAP1 ENO1 ADIRF DDR1 RTN4 PLIN2 PDE5A QKI DMD ASPN SGCE NEXN MAD2L1 COL12A1 STEAP1 IL32 SACS SDC4 CD46 RABAC1 VSIG2 ZCRB1 POSTN SRSF5 NNMT RAB21 TUBA1C CDKN2A UPF3B TG SMC2 SLC35E3 FSCN1 IGFBP5 P4HB MRPL28 SDF2L1 EIF4EBP1 TMEM243 SRPX YDJC TUBB HGF ST3GAL5 PKM DAPK2 NDFIP1 RNF146 H2AC6 TSPAN3 NMU PCNA PDLIM3 KCNJ2 PLTP OCIAD2 RALBP1 TMEM165 PRSS23 CCDC167 COL8A1 TBC1D15 UBE2L3 SYPL1 PLOD1 MRPL17 S100A4 CLN5 VAMP8 INPP5J LARP6 NMB RGS3 RAD21 INHBA DKK3 BTG2 DPP4 BCAT1 BEX2 CTNNB1 RRM2 PA2G4 RUVBL1 SYTL1 MT-ND5 SHMT2 S100A1 RHOG RBCK1 NUDT5 GLUL RND3 ASAH1 CKB TRIM44 IFITM1 PCSK2 IRF1 UGCG RBPJ EIF4A1 DAB2 STXBP6 ITSN2 SEC13 SERGEF TPD52L1 FRMD4B USP46 ECRG4 ARPC5 MUC15 GLCCI1 MT1E AEBP1 PGK1 ZNF431 DLGAP5 NCOR2 SPRING1 BIRC5 UCP2 FLRT3 PPP1R14A CXADR SAA2 ISG20 CNOT2 KPNB1 SRPK1 MMP1 HOXB7 EPCAM PSMB5 GNB1 NDUFC2 MAP3K1 MRPL13 MARCKSL1 PFKP TAGLN2 S100A2 NFKBIZ KCNJ15 CD9 DNMT1 KDELR2 ID3 FN1 TGM2 SSBP2 IGSF1 ABHD14A APOE LBH CLIC3 SPAG4 KIF20B MORF4L2 EBNA1BP2 MAP4K4 S100A13 TGFBI RAB11B GNG11 DDX21 BUD31 VAMP2 PPID MT-ATP8 INAFM1 SLC2A1 CEBPD CLU SORD BDH2 AQP5 DOCK9 SPON2 MYH9 SPHK1 CLIC4 PDK4 MRPS10 STX12 SH3YL1 TPBG SH3KBP1 AFF1 CXCL1 ANKRD11 CEP55 CENPE SNRPN CITED1 SOD2 BZW1 ADRM1 APLP2 MT-ND3 SERPINF1 ATP11A VSTM4 PTGR1 IGF2BP3 SERPINE1 GLIPR2 SF3B2 SMIM1 EIF3M PDE1A FBLN1 ANKIB1 LPCAT2 RAB31 H2AC20 MT-ND4L PDPN QPCT DNAJC8 BNIP3 PDE8B C1R GDF15 NPTN ISCA2 LONRF2 DUOX2 ALDH3A2 CLEC2B LRRFIP2 TPM4 HDAC2 SNRPD1 NICOL1 LMO3 ATP1B1 SGCB STC1 RAN RAC2 CRKL HNRNPD CARHSP1 GPI GTSF1 TOP2A EPHA4 IER2 LOXL2 ZEB2 MRPL47 C1orf56 DCSTAMP DDR2 AKR1B1 FOXE1 AURKAIP1 EIF6 SPARC BST2 TMEM98 TXNIP ENY2 FIS1 MCTS1 PSMD7 SPOCK2 PMAIP1 NAMPT SNRPF PHEX LMO7 TACSTD2 DSP SKP1 CARD19 ATP8A1 SNAP29 DBP EIF5 PEBP1 SNX22 HOOK2 ATF3 PDAP1 ID4 SPINT1 RECQL POLR2G HTRA1 SLC7A2 CALD1 MAGED2 JUND FOSB HSPD1 ERO1A CCNB1 COL6A1 ID2 FILIP1L RGL3 NPNT LRRK2 PPP1R18 COMMD6 NUDT1 IRAK1 CCDC34 MT2A SELENBP1 PPP1CB NUF2 TSC22D1 C16orf89 HSD17B10 MGST1 PSMD13 SLC38A5 MET VGF LAMA4 EGR1 PSMD2 CISD1 CPVL PPM1G COXFA4 GRSF1 PPP1R9A CENPW ASAP1 RIC3 GSTO1 ATXN7L3B KLF5 ATF4 SPINT2 PAICS TUBB2A ASPH LIMA1 NDRG1 ZBED2 KRT19 CD47 ISCU UCHL1 RALA TESC RGS10 AKAP12 MTPN WFDC2 KRR1 IFITM3 IFI27 ST6GAL2 RAB27A CDC123 ALG5 ENC1 CLDN3 PRKAR1A PTTG1 RCN2 GSPT1 NDUFA3 PRSS3 ZFP36L1 PHGDH CERS4 SAA1 BGN TBX3 MAOA NUCB2 ARRDC3 LRRFIP1 SERINC2 UBE2L6 EIF5A ARPC2 RBM47 SLC22A31 CST6 SLC16A9 PBX1 REEP5 KIF22 TMEM158 PDCD4 CCL20 IFI16 NUDC H2AZ1 MSANTD3 CLDN16 NELL2 APOC1 PBXIP1 CDKN3 FBXO17 MSRB3 NRP1 LSR PLAAT3 MMP2 GJB2 ATP1A1 SLC39A10 HILPDA CDK6 MARCKS FOLR1 XRN2 MFAP2 LAPTM4B NR4A1 MUC1 CXCL6 TRIB1 CYCS EIF4A2 TPM3 COL1A2 ASPM RAB13 N4BP2L2 MCM7 TMPO SNRPB CASP4 LIPH FNIP2 H2AZ2 CLMP DHRS3 RHOC LIMS1 HHEX PTX3 TMEM9B ST3GAL1 PRC1 IFITM2 PXDN CDC20 EIF3I SLC5A3 PERP DAPL1 PLEC CLEC11A TK1 MRPS12 SNRPC SRGN TFPI2 FABP5 FBL PDGFRA TMEM87A CTSZ PNISR ANXA3 NREP TAF1D FRMD3 SLC16A1 PCOLCE RAB3IP TYMS FSTL1 SMDT1 TUBB6 VKORC1 PPAT PLCG2 ARL2 ZNF486 CRIP1 SLC26A7 ACTR2 DUSP1 JAG1 ZFP36 CENPN SRM CHIC2 ANP32B SH3BGRL2 CTHRC1 MTUS1 ISG15 CREB3L1 CTSA PHF19 RAI14 SERPINH1 SAMD4B TPMT TNNT1 KRTCAP2 TMED4 PLPP3 GGH IKBIP DCBLD2 GSN ARL4C NPC2 GTPBP4 ZDHHC2 ZEB1 PRDM1 SMC4 ADM UQCC5 PFDN6 COL1A1 DTYMK MFAP5

Column: jciinsight-9-173712-s023.xlsx-Table_S4-Supplemental_Table_4_Differential_genes_between_ATC-derived_CD4_Th_and_PTC-derived_CD4_Th
Genes (243): PAG1 CCND3 ELL2 RHBDD2 TNFAIP3 LEF1 NCF1 SAMD9L ERGIC3 HMGB2 ZNF831 GPRIN3 IFI27 CD52 SMG1 DUSP4 CALM2 CCNH CXCL13 MT-CO3 ARID1B UQCR11 G0S2 H1-10 HSPA6 COX7C ERN1 SLC25A6 AHSA1 HMGN3 EPSTI1 TOP1 ANKRD11 CIRBP CDV3 CHORDC1 CD79A MIS18BP1 NBEAL1 HSPH1 CD27 HSP90AA1 CD74 IL6ST IFI6 CAPN7 EEF1A1 ITM2A MT1G GPR183 MBD2 HSPA1A NIBAN1 NCOR2 SLFN5 EIF3L HSPD1 LPIN2 CUTA FXYD5 GOLGB1 KLRB1 IQGAP2 CCNL1 OGFRL1 ISG15 HSP90AB1 LIMD2 SIPA1L1 TSPYL2 PIM2 IQGAP1 HSPA1B FKBP5 ETS1 IFITM1 ATP1B3 POLR2J3 ANAPC16 TIPARP CPD MT-ND4L RGS1 ABHD17A TP53INP1 FBLN7 ALDOA JMY DTHD1 AKAP13 TNFRSF4 SDCBP KRT86 LTB SAP30 MYH9 SFPQ TRPS1 CHD2 CCL4L2 PFN1 JUN NDUFB1 CCR7 IL7R FAM107B HSPE1 ACTB S100A6 CD81 PNN SMARCA2 HLA-DMA PRRC2C HNRNPA1 MICOS10 OGT JOSD1 BRD1 PDE4D PET100 CCL20 CDK6 PLIN2 HIPK1 RSL24D1 VAMP2 DNAJA1 MAF RNF213 NFKBIZ RHOC GZMB EPC1 XAF1 MX1 JAML ATP2A2 CEBPB CD69 GIMAP4 GNAS UQCRB KIAA0319L AHI1 SRSF7 PRP4K DDX3X GSPT1 PPP1CB CTSL SMAP2 FUS SLC38A2 AGFG1 DDX24 POLR2L PTP4A2 NFIL3 PARP14 MT-ATP8 CACYBP BOD1L1 CCSER2 JUND ATG2A ZNRF1 PLP2 IKZF1 NAP1L4 CH25H FYN SRP9 LGALS1 IL2RG PFDN5 GK ASXL1 EIF3E RNF19A HNRNPU CNOT6L SMCHD1 WNK1 ARL5A FKBP4 BTG3 SP110 CD200 GOLGA4 SAT1 SNRPD2 TMSB4X STAT3 GPR171 YME1L1 TMA7 MS4A6A MAL RAB11FIP1 UBE2S UHRF2 GZMK PTPN1 EEF2 CXCR4 MT-ND6 ARID4B RSRC2 PABPC1 SELL RGCC CRTAM TSHZ2 PDE3B CCDC6 COMMD6 MT2A ICA1 GLS LAIR2 PRDM1 METRNL HLA-DRB5 HERC5 C1orf56 CDC14A PMCH PTPN13 SRRM2 NPC2 MT-ATP6 UTRN MT1X SLC4A7 IFI44L DNAJB1 HACD1 NOP58 ZEB2 DDX39B TUBB SYTL3

Column: jciinsight-9-173712-s023.xlsx-Table_S5-Supplemental_Table_5_Differential_genes_between_ATC-derived_CD8_Tex_and_PTC-derived_CD8_Tex
Genes (198): CCND3 NASP EIF5 VCAM1 GZMK ATP2A2 FAM107B JMY ASXL1 AHSA1 RNF115 RANGAP1 WNK1 COMMD6 FAS NCOR2 RGCC CD9 MT-ND4L CNOT6L NAP1L4 CAPG GOLGB1 FKBP5 RNF19A STIP1 STAT1 POLR2J3 KRT81 TSPYL2 STAT3 MT1F HLA-DRB1 MT2A ALOX5AP UQCR11 CCT3 HLA-DQA1 CTNNAL1 IQGAP1 BRD1 NR4A1 VAMP2 EIF3L NBEAL1 CD3E HMGN3 ZFP36 TIMD4 VAV3 S100A4 TNFRSF9 CD52 JUNB RAB11FIP1 RALGAPA1 PDE3B METRNL TMSB4X IFI27 FTH1 FABP5 IFITM1 TP53INP1 HAVCR2 MT1M FXYD5 MT1G SLC4A7 HSPA6 C16orf54 UTRN DGKH FKBP4 CCDC6 SPAG9 CLIC3 S100A6 FOS IRAG2 DUSP4 CHORDC1 EGR1 CCL4L2 KLRB1 CD38 ZNF683 PRRC2C ACTB PTP4A1 CCSER2 NOP58 CBLB ENTPD1 HOPX ELL2 SYAP1 GIMAP4 GNAS KANSL1 CCL20 HSPE1 CCT5 SIK3 HSPH1 SRSF7 NEBL ITM2B SMARCA2 PFN1 HSPD1 LTB CLU FOSB DTHD1 ANXA1 ZBTB38 PDE4D PRP4K HNRNPU H1-10 IL6ST ABRACL CXCR4 CMPK1 STAT5A DNAJA1 GPR183 PMAIP1 PPP1CB TSHZ2 ALDOA KLRC1 POLR2L GOLGA4 HLA-DRB5 IL7R EZR NUDC CH25H CKLF AKAP13 HSPA4 UQCRB CD69 MT1X JOSD1 MBD2 SMAP2 HSP90AB1 NIBAN1 DAD1 SDCBP ATP1B3 KLRG1 CACYBP TOP1 KRT86 MT-ND6 MT-ATP6 LAIR2 HSP90AA1 DDX3X SUPT3H SH3BGRL3 LAG3 FYN RYR2 SQSTM1 TTN GSPT1 CXCL13 HSPA1A JAML ARID4B AHI1 RGS1 OGT PNN GGA2 FXR1 CBFB TMA7 SMG1 ETS1 ATXN1 C1orf56 CSF1 SLC7A5 SYTL3 MXD4 MICOS10 SEC14L1 CRTAM ZCCHC2 SPRY1 NFKB1 NFIL3

Column: jciinsight-9-173712-s023.xlsx-Table_S6-Supplemental_Table_6_Published_TLS_gene_signatures
Genes (12): CCL2 CCL18 CXCL9 CCL4 CCL5 CCL8 CCL3 CXCL11 CXCL10 CXCL13 CCL21 CCL19

Column: jciinsight-9-173712-s023.xlsx-Table_S6-Unnamed_1
Genes (8): PDCD1 SGPP2 CD200 ICOS FBLN7 TIGIT CXCL13 SH2D1A

Column: jciinsight-9-173712-s023.xlsx-Table_S6-Unnamed_2
Genes (9): IL2RA CD4 CCR5 CSF2 CD5 CD40 IGSF6 CXCR3 CD38

Column: jciinsight-9-173712-s023.xlsx-Table_S6-Unnamed_3
Genes (9): STAT5A IL10 IRF4 CCL20 GFI1 IL1R2 IL1R1 TRAF6 SDC1

Column: jciinsight-9-173712-s023.xlsx-Table_S6-Unnamed_4
Genes (7): IGLL5 FCRL5 BTLA IFNG JCHAIN IRF1 MZB1

Column: jciinsight-9-173712-s023.xlsx-Table_S6-Unnamed_5
Genes (8): TOX TIGIT CXCR5 MAF IL6ST CXCL13 PDCD1 CD40LG
